Paper: PMC12007288
Gene lists read by software from the paper's tables and supplementary files (Rummagene). Names were converted to human gene symbols, whatever the organism studied; row order is not kept.

Column: 12885_2025_13990_MOESM1_ESM.docx-0-ALK
Genes (15): ARID1A, ARID1B, ARID2, ASXL3, ATG5, ATM, B2M, BCL2, BCL6, BCOR, BCORL1, BIRC3, BRAF, BTK, CARD11

Column: 12885_2025_13990_MOESM1_ESM.docx-0-CCND1
Genes (15): CCND2, CCND3, CD28, CD58, CD79A, CD79B, CDKN2A, CDKN2B, CHD8, CIITA, CREBBP, CRYBG1, CTLA4, CTNNB1, CXCR4

Column: 12885_2025_13990_MOESM1_ESM.docx-0-DDX3X
Genes (14): DNMT3A, DNMT3B, DTX1, DUSP22, EP300, EZH2, FAS, FOXO1, FOXO3, FYN, GATA3, GNA13, ID3, IDH2

Column: 12885_2025_13990_MOESM1_ESM.docx-0-IGHJ
Genes (15): IGH, IRF4, ITK, ITPKB, JAK1, JAK3, KDM6A, KIR2DL4, KIR3DL2, KIT, KLHL6, KLRC1, KLRC2, KLRK1, KMT2A

Column: 12885_2025_13990_MOESM1_ESM.docx-0-KMT2C
Genes (15): KMT2D, KRAS, MAP2K1, MAP3K14, MEF2B, MET, MFHAS1, MGA, MTOR, MYC, MYD88, NF1, NOTCH1, NOTCH2, NRAS

Column: 12885_2025_13990_MOESM1_ESM.docx-0-NSD2
Genes (15): PDGFRA, PIK3CA, PIM1, PRDM1, PTEN, RHOA, SETD2, SF3B1, SGK1, SOCS1, SPEN, SPI1, STAT3, STAT5B, STAT6

Column: 12885_2025_13990_MOESM1_ESM.docx-0-STK11
Genes (15): SYK, TBX21, TCF3, TET2, TNFAIP3, TNFRSF14, TP53, TP63, TP73, TRAF2, TRAF3, TSC1, TSC2, XPO1, ZAP70

Column: 12885_2025_13990_MOESM2_ESM.docx-0-ACTB
Genes (23): ACTG1, AKT1, ARID1A, ASXL2, ATM, B2M, BCL10, BCL2, BCL6, BCL7A, BCOR, BCORL1, BIRC3, BRAF, BTG1, BTG2, BTK, CALR, CARD11, CBL, CCND1, CCND2, CCND3

Column: 12885_2025_13990_MOESM2_ESM.docx-0-CD58
Genes (23): CD70, CD79A, CD79B, CDKN1A, CDKN1B, CDKN2A, CDKN2B, CHD8, CIITA, CREBBP, CSNK1A1, CXCR4, CXCR5, DDX3X, DDX41, DIS3, DNM2, DNMT3A, DNMT3B, DTX1, DUSP2, DUSP22, EBF1

Column: 12885_2025_13990_MOESM2_ESM.docx-0-EGR1
Genes (23): EGR2, EP300, EPHA7, ETNK1, ETS1, ETV6, EZH2, FAS, FAT1, FBXO11, FBXW7, FGFR1, FGFR2, FGFR3, FOXO1, FOXO3, FOXP1, GNA13, H1-2, H1-3, H1-4, H1-5, HLA-B

Column: 12885_2025_13990_MOESM2_ESM.docx-0-HRAS
Genes (23): HVCN1, ID3, IDH1, IDH2, IGLL5, IKZF1, IKZF3, IL4R, INPP5D, IRF2BP2, IRF4, IRF8, ITPKB, JAK1, JAK2, JAK3, JUNB, KDM6A, KIT, KLF2, KLHL14, KLHL6, KMT2A

Column: 12885_2025_13990_MOESM2_ESM.docx-0-KMT2C
Genes (23): KMT2D, KRAS, MALT1, MAP2K1, MAP3K1, MAP3K14, MAPK1, MED12, MEF2B, MS4A1, MTOR, MYC, MYD88, NBN, NF1, NFKB1, NFKB2, NFKBIA, NFKBIE, NOTCH1, NOTCH2, NRAS, NSD2

Column: 12885_2025_13990_MOESM2_ESM.docx-0-NT5C2
Genes (23): OSBPL10, PAX5, PIK3CA, PIK3CD, PIK3R1, PIM1, PLCG2, POT1, PPM1D, PRDM1, PRKCB, PRKCD, PTEN, PTPN1, PTPRD, RB1, RHOA, RHOH, RPS15, S1PR2, SETD2, SF3B1, SGK1

Column: 12885_2025_13990_MOESM2_ESM.docx-0-SH2B3
Genes (21): CDC50A, SOCS1, SPEN, SPIB, STAT3, STAT6, SYK, TBL1XR1, TCF3, TET2, TMSB4X, TNFAIP3, TNFRSF14, TP53, TP63, TP73, TRAF2, TRAF3, XPO1, ZFP36L1, ZMYM3

Column: 12885_2025_13990_MOESM3_ESM.docx-0-ABL1
Genes (43): ACTB, ACTG1, AKT1, ANKRD26, ARC, ARID1A, ARID4B, ASXL1, ASXL2, ATG2B, ATM, B2M, BCL10, BCL2, BCL6, BCL7A, BCOR, BCORL1, BIRC3, BRAF, BRCC3, BRINP3, BTG1, BTG2, BTK, CALR, CARD11, CASP8, CBL, CBLB, CCND1, CCND2, CCND3, CCR4, CCR7, CD28, CD58, CD70, CD79A, CD79B, CDC25C, CDKN1A, CDKN1B

Column: 12885_2025_13990_MOESM3_ESM.docx-0-CDKN2A
Genes (43): CDKN2B, CDKN2C, CEBPA, CHD2, CHD8, CIITA, CKS1B, CNOT3, CRBN, CREBBP, CRLF2, CSF1R, CSF3R, CSNK1A1, CTCF, CUX1, CXCR4, CXCR5, DDX3X, DDX41, DHX15, DIS3, DNM2, DNMT3A, DNMT3B, DTX1, DUSP2, DUSP22, EBF1, EED, EGFR, EGR1, EGR2, EP300, EPHA7, EPOR, ETNK1, ETS1, ETV6, EZH2, FAS, FAT1, TENT5C

Column: 12885_2025_13990_MOESM3_ESM.docx-0-FBXO11
Genes (43): FBXW7, FGFR1, FGFR2, FGFR3, FLT3, FOXO1, FOXO3, FOXP1, GATA1, GATA2, GATA3, GFI1, GNA13, GSKIP, GSTM1, H1-2, H1-3, H1-4, H1-5, HLA-B, HRAS, HVCN1, ID3, IDH1, IDH2, IGLL5, IKZF1, IKZF2, IKZF3, IL4R, IL7R, INO80, INPP5D, IRF2BP2, IRF4, IRF8, ITPKB, JAK1, JAK2, JAK3, JUNB, KDM6A, KIT

Column: 12885_2025_13990_MOESM3_ESM.docx-0-KLF2
Genes (42): KLHL14, KLHL6, KMT2A, KMT2C, KMT2D, KRAS, LEF1, LMO2, LTB, MAF, MAFB, MALT1, MAP2K1, MAP3K1, MAP3K14, MAP3K7, MAPK1, MAX, MCL1, MED12, MEF2B, MFHAS1, MGA, MPL, MS4A1, MSC, MTOR, MYB, MYC, MYD88, MYH11, NBN, NF1, NFE2, NFKB1, NFKB2, NFKBIA, NFKBIE, NOTCH1, NOTCH2, NPM1, NR3C1

Column: 12885_2025_13990_MOESM3_ESM.docx-0-NRAS
Genes (43): NT5C2, NUDT15, OSBPL10, P2RY8, PAX5, PBX1, PDGFRA, PDGFRB, PHF6, PIGA, PIK3CA, PIK3CD, PIK3R1, PIM1, PIM2, PLCG1, PLCG2, PML, POLG, POT1, POU2AF1, POU2F2, PPM1D, PRDM1, PRDM9, PRKCB, PRKCD, PRKD2, PRKN, PRPF8, PRPS1, PSMB5, PTEN, PTK2B, PTPN1, PTPN11, PTPN2, PTPRD, RAD21, RARA, RB1, RBBP6, RELN

Column: 12885_2025_13990_MOESM3_ESM.docx-0-RHOA
Genes (43): RHOH, RIT1, ROBO1, ROBO2, RPL10, RPS15, RRAGC, RRAS, RUNX1, S1PR2, SAMD9, SAMD9L, SAMHD1, SETBP1, SETD2, SF1, SF3A1, SF3B1, SGK1, SH2B3, SHKBP1, SLC22A1, SLC29A1, SLCO1A2, SLCO1B1, SMAD4, SMC1A, SMC3, SOCS1, SOX11, SP140, SPEN, SPI1, SPIB, SRP72, SRSF2, STAG2, STAT1, STAT2, STAT3, STAT5B, STAT6, SUZ12

Column: 12885_2025_13990_MOESM3_ESM.docx-0-SYK
Genes (36): CDC50A, NSD3, TAL1, TBL1XR1, TCF3, TERT, TET2, TET3, TMSB4X, TNFAIP3, TNFRSF14, TNFRSF1B, TNFSF14, TP53, TP63, TP73, TPMT, TRAF2, TRAF3, TYK2, U2AF1, U2AF2, UBE2A, USP7, VAV1, VPREB1, WT1, XBP1, XPO1, ZAP70, ZBTB7A, ZEB1, ZFP36L1, ZMYM3, ZNF384, ZRSR2

Column: 12885_2025_13990_MOESM4_ESM.docx-0-ARID1A
Genes (11): ATM, B2M, BCL2, BCL6, BCOR, BCORL1, BIRC3, BRAF, BTK, CARD11, CCND1

Column: 12885_2025_13990_MOESM4_ESM.docx-0-CCND2
Genes (11): CCND3, CD58, CD79A, CD79B, CDKN2A, CDKN2B, CHD8, CIITA, CREBBP, CXCR4, DDX3X

Column: 12885_2025_13990_MOESM4_ESM.docx-0-DNMT3A
Genes (11): DNMT3B, DTX1, DUSP22, EP300, EZH2, FAS, FOXO1, FOXO3, GNA13, ID3, IDH2

Column: 12885_2025_13990_MOESM4_ESM.docx-0-IRF4
Genes (11): ITPKB, JAK1, JAK3, KDM6A, KIT, KLHL6, KMT2A, KMT2C, KMT2D, KRAS, MAP2K1

Column: 12885_2025_13990_MOESM4_ESM.docx-0-MAP3K14
Genes (11): MEF2B, MTOR, MYC, MYD88, NF1, NOTCH1, NOTCH2, NRAS, PIK3CA, PIM1, PRDM1

Column: 12885_2025_13990_MOESM4_ESM.docx-0-PTEN
Genes (11): RHOA, SETD2, SF3B1, SGK1, SOCS1, SPEN, STAT3, STAT6, SYK, TCF3, TET2

Column: 12885_2025_13990_MOESM4_ESM.docx-0-TNFAIP3
Genes (7): TNFRSF14, TP53, TP63, TP73, TRAF2, TRAF3, XPO1
